Paper: PMC11654472
Gene lists read by software from the paper's tables and supplementary files (Rummagene). Names were converted to human gene symbols, whatever the organism studied; row order is not kept.

Column: NIHMS2041600-supplement-DMR_set_6.xlsx-CS_Day_12_Hypo-dbname; NIHMS2041600-supplement-DMR_set_6.xlsx-CS_Day_12_Hyper-dbname
Genes (417): FOXP1 CDK7 PAX6 KLF5 POU2F1 CBX2 ELF1 WDR5 PHC1 JMJD6 OLIG2 DGCR8 TOP2B ZNF143 ZACN BHLHE40 GFI1B BRDT MBD2 SMC3 NEUROG2 FOSL2 KLF4 RAD23B OSR1 EBF1 PCGF6 ETV6 SIX2 DPPA2 ELOB SETDB1 CBX8 SREBF1 TBP ARID1A RARA TFE3 XBP1 EPOP TFAP2C PPARA KDM5A POLR3D HNF4G SOX10 RORA CHRM2 CREB1 SOX2 PAX7 PRDM16 ELF5 ESR1 NR1H2 HAND2 GABPA TEAD2 TEAD4 RELA HNF1B OGT PRDM1 NR3C1 SATB1 SIN3A TFAP2A MEF2A NFIB KLF15 MEIS1 KDM1A AEBP2 RUNX1 ELL3 ONECUT2 MXI1 USF2 KANSL3 NFIA FGFR1 DNMT3B REPIN1 SPI1 SIX4 H3C14 HOXA9 FOXP3 SMC1A KDM2A SOX3 HEY1 STAT5B EZH2 TRIM33 RBBP5 NKX6-1 STAT2 SMARCA5 NCAPD3 PAXIP1 RYBP PITX1 FEZF2 NR1H3 PROX1 E2F3 FOXF1 SRF PAX5 HOXB4 TBXT MED1 ARID4B KDM4B KAT2B NRF1 CLOCK MBD1 TGIF2 SMARCB1 CHD8 POLR2A MEN1 MORC3 E2F4 BTAF1 IRF1 WIZ KAT5 TAL1 HOXD11 HMGA2 ASCL1 DNMT3A HOXB5 WT1 TCF7 H2AZ1 RFX3 GFI1 TAF2 CEBPD NCOR2 SUZ12 STAG1 HOXA13 FOXO1 PRDM15 ASH2L IRF3 CEBPA ZBTB2 MTA2 HDAC1 AICDA ETS1 CBX7 IRF4 LHX3 PHF19 MCRS1 BRD2 MAFK STAT5A TAF7L KMT2A H2AX POU3F1 GATA4 ONECUT1 CTNNB1 NANOG RXRG CHD2 CHD1 HDAC2 POU5F1 ZFP57 ERF TNFSF11 NFIL3 MAFG BCL11B GATA6 CRY1 ATOH1 CAPG DPY30 PCGF2 TAF3 TCF3 PBX3 NEUROD2 PRDM13 EP400 NKX2-2 LHX6 JUND ESRRB TGIF1 ZBTB17 CRTC2 KDM2B SIRT6 NKX2-5 IRF8 MYOG TET1 ATF2 SMAD3 STAT4 RBPJ NCOA2 ATF3 MYB FOSB NUP153 NIPBL NELFA CDK8 TBX3 NR6A1 HOXD13 BATF CBX3 THRB EGR2 NCOR1 PRDM14 MEF2D CXXC1 SPNS1 RORC MBD3 SHOX2 MYOD1 NELFB ESR2 KDM6B TET2 ESRRA RBPJL BHLHA15 NR1D1 EBF2 RCOR1 UTF1 MAZ DDX21 TMPRSS4 POLR2B TOP2A TCF7L1 MACROH2A1 CEBPB KMT2C SS18 ZMIZ1 SETD1A BACH2 TCF4 BMAL1 FOXA2 MLLT3 FOXL2 GATA1 MECP2 SP7 NELFE CTCF MZF1 HNF4A TBX5 ZMYND8 GTF2E2 SF1 SALL4 ZFAT NKX2-1 MAX POU3F2 MAPK8 MYF5 TAF12 RAG2 DICER1 STAT3 EP300 KMT2B TBX21 MSL2 CDX2 SP1 NFE2L2 KLF1 RUNX2 SRC TEAD1 HIF1A DLX5 SINHCAF SMARCA4 KDM4A ZNF384 GATA2 ZKSCAN1 USP16 KMT2D NFYA HNRNPU ELF4 HRAS ARID3A TAF9B ZBTB16 KAT8 UBTF SIRT1 KDM6A GTF3C1 ZC3H11A TRIM28 BRD4 MYBL1 STAT1 POLR3GL METTL3 AR HEXIM1 RXRA CREBBP KDM4C FOS AIRE NR5A2 RBFOX2 CLEC4F CHD4 PBRM1 PTF1A TERF2 ISL1 ATRX LHX2 MTF2 YY1 KDM5C MYCN TDG NCAPH2 PPARG TCF12 NEUROD1 RAD21 HDAC3 LMO2 NKX3-1 RAG1 SMAD1 HCFC1 HES1 RFX6 PKNOX1 STAT6 MSL1 ERG JARID2 SUPT5H SMAD4 NPAS3 DMC1 SMARCC1 JUN MAFB PBX1 RNF2 KLF3 GTF2B PRDM9 GPS2 NOTCH1 E2F1 MAF MYC CBFB STAG2 DLX3 SOX9 BCL6 HOXC9 NR4A1 MED12 ZIC2 RUNX3 CDK9 INO80 INSM1 BRD9 OTX2 LDB1 JUNB PHIP POLR3A TP53 CEBPE SAP130 YAP1 FLI1 NR1D2 PHF8 TFAP4 BMI1 IKZF1 FOXA1 VDR MEF2C
